Source: Rummagene, which extracts columns of genes from supplementary tables. Genes are given as human symbols even where the study used another organism, and not in the table's order.

Genes (5): WT1, CD68, CD4, CD8A, CD163
Column: jitc-12-10-s011.docx-0-First_mAbs

Paper: PMC11474828
